Paper: PMC12133961
Source: Rummagene, which extracts columns of genes from supplementary tables. Genes are given as human symbols even where the study used another organism, and not in the table's order.

Column: Table_1.DOCX-2-Hospital; Table_1.DOCX-2-Sub-Sample; Table_1.DOCX-2-SS; Table_1.DOCX-2-LM
Genes (5): AGBL1, AGBL2, AGBL3, AGBL5, AGTPBP1
